Gene lists read by software from the paper's tables and supplementary files (Rummagene). Names were converted to human gene symbols, whatever the organism studied; row order is not kept.

Genes (12): RPL11, RPL28, RPL32, RPL7A, RPS12, RPS15, RPS15A, RPS23, RPS26, RPS27A, RPS4X, RPS7
Column: EMBJ-42-e112362-s013.xlsx-Sheet1-Gene
Caption: < 0.05 but not in the total mRNA, thus having an increased TE (Dataset **EV6**)  Dataset EV6  Click here for additional data file

Paper: PMC10267700
